Paper: PMC5990398 (part 3 of 3)
Gene lists read by software from the paper's tables and supplementary files (Rummagene). Names were converted to human gene symbols, whatever the organism studied; row order is not kept.

Column: aging-10-101452-s002.xlsx-S3_pathway_miRNA_gene_interact-Unnamed_47
Caption: these, we designed a customized (final) qPCR panel with 375 miRNAs and spike in-controls (**Supplementary List S1**)
Genes (214): ABCD1, ACSS3, ACTN4, ADAM17, ADAM28, ADAM9, ADD3, APAF1, ARL6IP1, ASNS, ATP5F1A, ATXN7L3B, BAZ2A, BCAP29, BRWD1, BSDC1, BTLA, C2orf69, C8orf58, CAMKV, CCL8, CCT5, CD302, CDH1, CELF1, CENPM, CEP57L1, CNN2, CNOT1, CNOT6, CNOT9, CRLS1, CSDE1, CXCL12, CXCL8, DCP2, DDX5, DNAJC21, DOCK4, DSTN, DYNC2LI1, EGLN3, EN2, ERBIN, ETNK1, FAM222B, FAM91A1, FANCG, FAS, FASTKD1, FASTKD5, FAU, FBN2, FKBP4, FLNA, FNIP1, FOXO3, FOXR2, FUT4, G6PC1, GGA3, GMPS, GNB2, GRTP1, H3C2, HAPLN1, HCFC1, HES1, HIVEP1, HMGB2, HMGCS1, HMGN2, HNRNPUL1, HOXB4, HS2ST1, IL6R, IMPDH2, IRF1, ITPKC, JMJD1C, KDM3B, KIAA1210, KIF20A, KIF22, KLF10, KLF12, KLF3, LAMP1, LDHA, LDHB, LEMD2, LMAN2, LMNB1, LPAR1, MAP1B, MC2R, MCFD2, MCU, MGAT5, MMGT1, MRPS34, MT2A, MTAP, MYC, MYH1, MYH10, MYH2, MYH4, NACC1, NDUFV3, NEK6, NLGN4X, NLK, NOL11, NUFIP2, NUP153, PAFAH1B3, PDCD6IP, PDIA6, PEX26, PIGM, PKM, PLAG1, PNRC2, POM121C, POU4F2, PPARGC1A, PPIC, PPP2R5E, PSAP, PSMC3, PTEN, PTGFRN, PTPDC1, PTPN11, PTPN14, QSER1, RESF1, RNF111, RNF38, RNMT, RPL7L1, RPP14, RPRD2, RPS4X, RPS5, S100A7A, SCAMP2, SDHD, SEMA6D, SERINC3, SESN2, SLC27A4, SLC35G3, SLC6A15, SLC6A6, SNTG1, SOD2, SPRY2, SPTY2D1, SSR1, SSRP1, STAMBPL1, STARD7, STS, STT3B, SWAP70, TBL2, TCF25, THUMPD3, TLR6, TMED7, TMEM170A, TNFAIP3, TNFAIP8, TNPO1, TNRC6A, TOP1, TOPBP1, TOR1AIP1, TPM3, TRIM59, TRRAP, TSNAX, TXNL4A, UBALD1, UQCRFS1, USP34, USP5, VAV3, VCAM1, WEE1, ZBTB10, ZCCHC2, ZIK1, ZNF117, ZNF138, ZNF208, ZNF253, ZNF257, ZNF267, ZNF268, ZNF273, ZNF275, ZNF281, ZNF319, ZNF426, ZNF485, ZNF550, ZNF578, ZNF669, ZNF682, ZNF701, ZNF704

Column: aging-10-101452-s002.xlsx-S3_pathway_miRNA_gene_interact-Unnamed_50
Caption: these, we designed a customized (final) qPCR panel with 375 miRNAs and spike in-controls (**Supplementary List S1**)
Genes (83): ABCB1, ARL8B, ARTN, ATM, BAG2, C9orf40, CACNG8, CAPRIN1, CARM1, CCL3, CDC27, CDK2, CDS1, CFTR, CHMP2B, CHUK, CXCL2, CYB5A, E2F1, ECT2, EPB41L3, F3, FABP7, FBXW7, FOXO1, FOXO3, GPATCH8, HEXIM1, HSP90B1, IGF1R, IL6, IL6ST, ITGB1, LATS2, LIF, LMO2, MDM2, MEF2C, MKNK2, MSMO1, MTRF1L, NAMPT, NFIA, NFIX, NMNAT2, NOVA2, NSUN3, PARP1, PAX4, PAX6, PDZD8, PHF19, POLR3G, PRDM1, PTBP2, RANGAP1, RHOB, RIF1, RRAS2, SCARB1, SECISBP2L, SESN3, SINHCAF, SLC2A4, SLC7A5, SMARCD1, SNX24, SP1, SP3, SPPL2A, STAT5A, STMN1, TAL1, TMEM64, TMEM67, TOX, TP53, TRPV2, TWF1, WASL, ZBTB18, ZNF365, ZNF460

Column: aging-10-101452-s002.xlsx-S3_pathway_miRNA_gene_interact-Unnamed_52
Caption: these, we designed a customized (final) qPCR panel with 375 miRNAs and spike in-controls (**Supplementary List S1**)
Genes (214): ABCF1, ACAT1, ACSS3, ACTN4, ADAM17, ADAM28, AKAP11, AMOTL1, ANKRD17, AP4B1, ARFIP1, ATF7IP, ATG12, ATP1A1, ATXN7L3B, BCL2L1, BCL7B, BCS1L, BSDC1, BTLA, C11orf68, C2orf69, C8orf33, C8orf58, CAP1, CATSPERB, CCDC88C, CCT7, CD302, CDC20, CDK2, CEP104, CEP57L1, CNOT6, CRKL, CRLS1, CSDE1, DCP2, DDX27, DDX47, DGCR2, DHX57, DMTN, DNAJC21, DNMBP, DOCK4, DONSON, DSTN, DYNC2LI1, E2F1, E2F4, ECH1, EIF4A1, EN2, EP300, ETNK1, ETS1, FAM168B, FAM222B, FAM91A1, FBN2, FNIP1, FOXR2, FUT4, GANAB, GAPDH, GNA12, GTF2I, HACL2, HERC3, HIF1AN, HK1, HMGA2, HMGB2, HMGCS1, HNRNPK, IFT38, ILF2, IMPDH2, INTS11, ITFG1, ITPR3, JAK1, JMJD1C, KANSL1, KLF10, KLHL2, MAP4, MC2R, MCFD2, MED13L, MED4, MGAT5, MLLT6, MMGT1, MPV17, MSH6, NACC1, NDUFV3, NMT1, NOL11, NOTCH1, NOTCH2, NSD1, NUFIP2, PANK2, PCMTD2, PDCD6IP, PDIA6, PI4KB, PIGM, PLAG1, PNN, PNRC2, POM121C, PPIC, PPM1A, PRKACB, PRPF6, PRR14L, PSAP, PSMD14, PTEN, PTGFRN, PTK2B, PTPN14, RAB5B, RACK1, RAD51, RAF1, RB1, RBPMS2, RMND5A, RNF111, RNF38, RNMT, RPL19, RPL22, RPL7L1, RPN2, RPRD2, RPS27A, RRAGD, RRAS2, SDHD, SEMA6D, SERINC3, SESN2, SLC16A1, SLC35G3, SLC6A15, SLC9A6, SNRPC, SNTG1, SOCS6, SOD2, SOS1, SPTY2D1, SSR1, STAMBPL1, STARD7, STAT5B, STK11IP, STS, SUPT7L, SWAP70, SYDE2, TAB3, TBL2, TCF25, TCP1, TMED7, TMEM170A, TNFAIP3, TNFAIP8, TNRC6A, TNRC6B, TOPBP1, TOR1AIP1, TRIM59, TSR1, UBR3, UNC45A, UQCRC2, UQCRFS1, USP31, USP5, VAV3, VCAM1, VHL, WDR54, WEE1, XPO1, ZCCHC2, ZEB1, ZIC5, ZIK1, ZMYM2, ZNF117, ZNF138, ZNF208, ZNF253, ZNF257, ZNF268, ZNF275, ZNF281, ZNF319, ZNF426, ZNF485, ZNF550, ZNF578, ZNF669, ZNF701, ZNF704

Column: aging-10-101452-s002.xlsx-S3_pathway_miRNA_gene_interact-Unnamed_54
Caption: these, we designed a customized (final) qPCR panel with 375 miRNAs and spike in-controls (**Supplementary List S1**)
Genes (104): AARS2, ABCC1, ABCC4, ADD3, ALDOA, ARL6IP1, ATG12, ATP5F1A, ATXN10, ATXN7L3B, BBS12, BLOC1S2, BRWD1, CA2, CCNB2, CDC73, CDCA8, CELF1, CENPM, CEPT1, CHUK, CLTA, CMTM4, CNN2, COPA, CPEB3, CPSF7, CUL4A, CYB561D1, DHX33, DIAPH1, DNAJC5, EEF1A1, EMC1, ERBIN, EWSR1, FLNA, G3BP1, GHITM, GJA1, GNS, H4C15, HAPLN1, HMGB2, HNRNPL, HNRNPUL1, HS2ST1, INPP4A, KDM1A, KIAA1210, KIFBP, LASP1, LBR, LMAN2, LMNB1, MAP1B, MARCKS, MCFD2, MET, MGAT5, MTAP, NLGN4X, NPM1, PHF10, PLAU, PLOD1, PPARGC1B, PPIC, PPP1CB, PRAP1, PRDX1, PTPDC1, QSER1, RPP14, RPRD2, RUNX2, S100A7A, SBF1, SERINC3, SNU13, SORCS2, SPTY2D1, SRC, SSR1, SSRP1, TAB2, THUMPD3, TLR6, TNFAIP8, TNPO1, TPCN1, TPM3, TSNAX, VAV3, VCAM1, WWP2, ZNF208, ZNF267, ZNF273, ZNF281, ZNF485, ZNF682, ZNF701, ZNFX1

Column: aging-10-101452-s002.xlsx-S3_pathway_miRNA_gene_interact-Unnamed_55
Caption: these, we designed a customized (final) qPCR panel with 375 miRNAs and spike in-controls (**Supplementary List S1**)
Genes (697): AAK1, AAMP, ABCB10, ABCE1, ACAA2, ACD, ACOX1, ACTL6A, ACVR1B, ADAM17, ADD1, ADD3, ADRM1, AEN, AFG2A, AGFG1, AGO3, AGPAT2, AGPAT3, AK3, AK4, AKAP5, AKIP1, ALDH5A1, ALDH6A1, ALDOA, ALG1, ALG5, AMPD2, ANAPC16, ANKRD9, AP5M1, APAF1, APOBEC3F, APOOL, APPL1, APTX, ARHGAP19, ARHGAP39, ARHGEF18, ARHGEF7, ARL1, ARL17B, ARSK, ASB6, ATAD3A, ATAD3C, ATF3, ATL3, ATP1B4, ATP5F1B, ATP6V0A2, ATP6V0E1, ATP6V1A, AUNIP, AURKA, AVL9, B3GNT2, BACC1, BAZ2B, BCL2L11, BCL2L12, BCL2L2, BCL7A, BLTP2, BLTP3B, BMP7, BRCA1, BRMS1L, BTBD3, BZW1, C17orf75, C1QTNF6, C8orf33, CARD10, CASP10, CBY3, CCAR1, CCAR2, CCDC117, CCDC122, CCDC32, CCDC59, CCL16, CCNA2, CCNB1, CCND1, CCNG1, CD34, CD3D, CDC73, CDCA7, CDH7, CDK1, CDK4, CDKAL1, CDKN1B, CDKN2A, CEP57L1, CHD8, CHEK1, CHFR, CINP, CIRBP, CISD2, CLN8, CMTM3, CMTM4, CNDP2, CNNM3, COL8A1, COMMD9, COP1, COPS7A, CORO1A, COX20, COX6B1, CPE, CPSF2, CPT1A, CRCP, CRIPT, CRISPLD2, CRTAP, CRX, CRY2, CSTF1, CSTF3, CTCF, CTDSP1, CTDSP2, CWC27, CYP11B2, CYP20A1, CYP51A1, DARS1, DARS2, DBF4, DCAF10, DCAF4, DCAF7, DCP2, DDN, DDX5, DEDD, DENND6B, DEPDC1, DHCR24, DHFR, DNA2, DNAJB12, DNAJB13, DNAJC10, DNAJC3, DND1, DNPEP, DRAXIN, DSC2, DSN1, DTD2, DTL, DUSP19, DUSP7, DYNLL2, DYRK2, E2F1, E2F2, E2F3, EEF1A1, EHD2, EIF2S3, EIF4G3, EIF4H, EIF5, ELP1, ELP2, EMC3, EMC7, EMP1, EPB41, EPG5, ERBB3, ERO1A, ESF1, EXOSC1, EXOSC2, EXOSC8, FAABTP, FAF1, FAH, FAM217B, FAM234A, FAM241A, FANCF, FBLIM1, FBXO34, FBXO36, FEN1, FGFR3, FKBP1B, FNTB, FOSL2, FOXQ1, FSCN1, FURIN, FZD5, GABRB3, GATA6, GBA2, GCLM, GET1, GFOD1, GGA2, GGCX, GIGYF1, GINM1, GJD3, GLRX2, GLUL, GMEB1, GMFB, GMPS, GNPAT, GPAT4, GPC4, GPR55, GPR82, GRINA, GRK4, GRWD1, GSDMA, GSTO2, GTF2E1, GTF3C2, GTF3C6, GUCD1, GYG2, H2AX, H2BC11, H2BC26, HACD3, HDAC1, HDDC2, HECTD3, HEXA, HEYL, HIC2, HINT1, HM13, HMGB2, HMOX1, HNF4A, HNRNPA1, HOOK3, HSD17B12, HSF2, HUS1, IDS, IER5, IFNG, IFT54, IGF1, IGF2R, IKZF3, IL17REL, IMP4, INAVA, ING1, INMT, INSIG1, IQCB1, IRAK3, ITGB3, JADE3, JARID2, JPH2, KAZALD1, KCNE4, KCNJ14, KCNK2, KHSRP, KIAA1210, KIF18B, KIF1C, KLF17, KLHDC3, KLHL15, KLHL23, KLLN, KPNA6, LAMTOR3, LAPTM4B, LAX1, LBR, LDHA, LDHB, LIMD1, LIMS1, LLGL1, LONRF2, LRRC10, LRRTM2, LSM12, LSM14A, LY6G5B, LYRM4, MACF1, MAFB, MAGI1, MAK16, MALL, MALSU1, MAP3K9, MAPK14, MAPKAPK5, MARCKSL1, MATR3, MBD6, MBOAT1, MCM10, MCM4, MCM9, MDM4, MED16, MED17, MED22, MED24, MED28, MEN1, METAP2, MICOS10, MIDN, MIS18A, MIX23, MLEC, MMP14, MMS19, MOB1A, MOB3A, MOCS3, MPIG6B, MRO, MRPL27, MRPL40, MRPS16, MRPS22, MRPS24, MSANTD4, MT1E, MTHFD1L, MXI1, MYPN, NARF, NARS1, NASP, NAV1, NCBP2, NCOA5, NDRG1, NDST1, NECAB3, NEK6, NEMP1, NET1, NETO2, NFAT5, NFE2L1, NFKBIA, NFX1, NHS, NIPA1, NIPSNAP2, NKD1, NOL9, NOP14, NOP56, NOS3, NOTCH1, NOTUM, NR0B2, NRIP1, NT5C1A, NTPCR, NUBPL, NUDT7, NUP43, NUP54, NXPE2, OGFR, OLR1, OR7D2, OSBPL10, OSBPL2, OSMR, OTUD7B, PA2G4, PACS2, PACSIN3, PAF1, PAFAH1B2, PAK4, PAPOLA, PARP2, PCDHB11, PCDHB2, PCGF6, PCK2, PCLAF, PCNA, PCNP, PCYOX1, PDE12, PDE6B, PDE7A, PDF, PDLIM5, PDLIM7, PDPK1, PDXK, PEAK3, PEX2, PGBD5, PHAX, PHLDA3, PHOSPHO2, PI4K2B, PIGR, PLA2G4A, PLAGL2, PLEKHA2, PLEKHH1, PLEKHS1, PLIN3, PLIN5, PMPCA, POGZ, POLA2, POLD1, POLL, POLR1B, POLR2D, POPDC1, POPDC2, PPM1D, PPM1F, PPP3R1, PPTC7, PRIM1, PRMT2IP, PROSER1, PRPF6, PRR11, PRR13, PRRG4, PSAP, PSMD1, PSME3, PTAFR, PTDSS2, PTGFRN, PTGIS, PTPN9, PTPRF, PUM3, QPCTL, R3HDM2, R3HDM4, RAB11FIP1, RABAC1, RAD54L2, RAET1E, RALA, RANBP1, RAP2B, RAP2C, RASGRP3, RASSF9, RBBP9, RBM22, RBM3, RBMS2, RCE1, RDH10, REG4, REPS2, RFTN2, RHOF, RHOT2, RIF1, RILPL1, RMDN1, RNF11, RNF144A, RNF2, RNF24, RPL37A, RPL7L1, RPRD2, RPS16, RPS6KA5, RPS7, RRM2, RRP12, S100A8, S100P, S1PR2, SCAMP2, SCD5, SCML1, SCML2, SCUBE3, SELPLG, SESN1, SETX, SFT2D2, SGTB, SH3PXD2A, SHISA2, SIK2, SIT1, SLC11A2, SLC16A13, SLC19A3, SLC1A2, SLC1A5, SLC25A15, SLC29A4, SLC2A3, SLC33A1, SLC35B2, SLC35D4, SLC35E2B, SLC5A6, SLC7A1, SLC7A2, SLC9A7, SLU7, SMTNL2, SNAP29, SNRPB2, SNRPD1, SNRPD3, SNTN, SNX1, SNX12, SORD, SPIN4, SPINDOC, SPPL2A, SPRING1, SPTLC3, SRCIN1, SRRT, SS18, SSR1, SSR3, ST7L, STEAP3, STIL, STING1, STK35, STK4, STRN3, STX16, STX4, SUGT1, SULT2A1, SUMO1, SUMO3, SVIP, SYNRG, TAB1, TACC3, TAF1, TAF15, TAF1B, TAF8, TAOK1, TBCCD1, TBPL1, TCEA3, TCF23, TDRP, TESMIN, TFDP2, TGFB1, THAP12, THEM4, TIAL1, TLN1, TM9SF3, TMED7, TMEM209, TMEM216, TMEM236, TMEM239, TMEM33, TMEM70, TMEM94, TMTC4, TNFAIP3, TNFRSF13B, TNPO3, TOMM34, TOP1, TOR1AIP2, TOR2A, TRAF3IP2, TRIB3, TRMT9B, TRPM6, TRUB2, TSC22D2, TSPAN14, TTC9C, TTLL7, TUBGCP2, TWSG1, TYW3, UBC, UBD, UBE2C, UBE2K, UBE3A, UCK2, UGDH, ULBP3, ULK2, UNG, UQCC1, URM1, USP10, VCPIP1, VGLL3, VHL, VPS25, VPS35, VPS8, VRK1, WDFY2, WDR17, WDR55, WIZ, WNT4, WWTR1, XIAP, XKR4, XPNPEP3, XRCC2, YES1, YME1L1, YOD1, YPEL1, YRDC, YTHDC1, YWHAZ, ZBED1, ZBTB16, ZBTB3, ZBTB8B, ZC3H12B, ZCCHC14, ZDHHC20, ZFYVE9, ZKSCAN1, ZKSCAN3, ZMAT2, ZMYM1, ZMYND19, ZNF107, ZNF124, ZNF17, ZNF217, ZNF260, ZNF264, ZNF281, ZNF284, ZNF317, ZNF430, ZNF490, ZNF566, ZNF621, ZNF623, ZNF70, ZNF708, ZNF730, ZNF783, ZNF786, ZNF8, ZNF813, ZNF875, ZNF878, ZNRD2, ZSCAN22, ZSCAN29, ZXDA, ZXDB

Column: aging-10-101452-s002.xlsx-S3_pathway_miRNA_gene_interact-Unnamed_57
Caption: these, we designed a customized (final) qPCR panel with 375 miRNAs and spike in-controls (**Supplementary List S1**)
Genes (107): ABHD2, ACACA, ACP6, ACVR1B, ADPGK, AGPAT3, AKAP7, AMOTL2, ANPEP, AP5B1, APOL2, AURKB, BEX1, BRD8, CCL2, CDKN1B, CLEC7A, CLSTN1, CSK, DBR1, DDHD2, DUS1L, DVL3, EIF1AD, EMC2, EMP2, ERGIC1, ESCO1, ESYT2, FAM177A1, FZD4, GGA2, GLYR1, GORASP2, GREB1, GUCD1, HACD4, HBQ1, HNRNPA1, IGSF6, KCNK5, KHNYN, KIF3A, LEPROTL1, LIAS, LIPG, LRIG2, LSM14A, MESD, MTF2, MYC, MYH9, NAE1, NCSTN, NDUFA7, NEDD4L, NEGR1, NETO2, NICN1, NIPAL1, NUDCD2, OARD1, OXSR1, PDE11A, PER2, PIM2, POLR2D, POLR3D, POU2F3, PRICKLE1, PRKCA, PSTPIP2, RBBP4, RBL1, RBM48, RIF1, SAMD5, SEPHS1, SERGEF, SGPL1, SHOC2, SHROOM3, SLC1A5, SLC52A2, SNTB1, SRP19, SRRD, STK4, STRADB, THOP1, TMEM192, TMEM41B, TNFSF15, TNIP2, TOMM22, TRIB3, TXNDC16, UBE2K, UGCG, UGDH, ULBP3, ZBTB8B, ZFP30, ZNF451, ZNF556, ZNF581, ZXDB

Column: aging-10-101452-s002.xlsx-S3_pathway_miRNA_gene_interact-Unnamed_58
Caption: these, we designed a customized (final) qPCR panel with 375 miRNAs and spike in-controls (**Supplementary List S1**)
Genes (314): ABHD17C, ABL2, ACER2, ADAMTS5, ADAR, ADD1, ADORA2B, AGPAT3, AKIRIN1, ALDOA, ANKRD2, ANKRD40, ANKRD52, AP1G1, AP3B2, AP3D1, APEX1, APPBP2, ARL5B, ARL6IP1, ATN1, ATP5MC3, ATP7B, BAG2, BAZ2A, BEX3, BMAL1, BMPR2, BNIP3, BRAT1, BTG2, BUB3, C1orf74, C2CD2L, C6orf120, CAB39L, CARM1, CCNA2, CCND3, CCNK, CCNL2, CCNT2, CCNYL1, CDH6, CELF1, CELF2, CEP162, CFDP1, CHEK2, CILK1, CNN3, COASY, CPEB4, CPPED1, CRACD, CREB1, CRISP2, CSRP2, CTNND1, CUL1, CUL4B, CYP1B1, DAZAP2, DCAF7, DCUN1D4, DDI2, DERL1, DIAPH1, DPF1, DPYD, DUSP5, DYNC2LI1, DYRK3, EDNRA, EFHD2, EHMT2, EIF2S2, EIF5, EIF5A2, ELL2, ELMO1, EML1, EN2, ENDOU, FAM217B, FARSA, FASN, FBXO46, FCHSD2, FHL2, FNDC3A, FOXJ3, FOXN2, FOXO1, FZD9, GALNT11, GCSAM, GLCCI1, GNB4, GNG12, GPAM, GSE1, GTF2IRD2, GYS1, H1-2, H2AC18, H2AC19, H3-3B, H3C15, HAT1, HINT1, HLA-DRA, HNRNPA2B1, HNRNPF, HNRNPU, HOXA10, HOXB3, HOXD11, ID4, IER3, INPPL1, ITSN2, KCTD12, KHDRBS1, KHSRP, KIF1B, KLHDC3, KMT2A, KMT2C, KRTAP13-2, LAPTM4B, LBR, LCOR, LDLR, LFNG, LIFR, LIN54, LMF2, LMNB2, LONRF1, LPIN1, LRIG3, LYSMD3, MAP1B, MAPK9, MED13, MED14, MED30, METTL8, MFF, MIER3, MIGA2, MKNK2, MMP13, MPRIP, MRPS27, MTMR3, MYO1F, NAA50, NCBP2, NDUFS6, NECAP1, NEURL1B, NLK, NOTCH1, NOTCH2, NPEPPS, NR1D2, NR2F2, NRAS, NRBP1, NSD1, NUFIP2, NUP133, NUS1, OGA, OLR1, OSBPL10, OTUD4, PAIP2, PAK2, PAXBP1, PDHX, PDIA5, PDK1, PEG10, PHB1, PHLPP2, PIGO, PITHD1, PKNOX1, PLA2G2D, PLAGL2, PLXND1, PMAIP1, PNRC2, PPARG, PPIC, PPIF, PREX1, PROX2, PRPF8, PRR3, PSPC1, PTGR3, RAB14, RAB3B, RAPGEF1, RESF1, RET, RGMB, RGPD4, RGS6, RIMOC1, RMND5A, RNF139, RNF152, RNF38, RO60, RPL19, RPS15A, RPS24, RREB1, RUNX1, RYBP, SEC16A, SEC24A, SEMA6A, SERP1, SERTAD3, SETD1B, SFXN4, SGMS1, SGPL1, SHC1, SLC25A25, SLC25A44, SLC25A5, SLC26A2, SLC43A1, SLC5A6, SLC6A17, SLC7A2, SMAD2, SMAD4, SNRNP27, SNX25, SP1, SPAG9, SPATA13, SPIB, SRCAP, SRSF1, ST14, SUCO, SUPV3L1, SZRD1, TAOK1, TARDBP, TBC1D9, TCIM, TGFBR1, THBS2, THOC3, TIGD2, TIMCC, TIMM10, TLNRD1, TMBIM6, TMED5, TMEM167A, TMEM254, TMEM68, TMSB10, TMTC1, TMTC3, TNPO1, TOMM40L, TOPBP1, TOR2A, TP53INP1, TP53INP2, TPT1, TRIM23, TRUB2, TSEN54, TTC3, UBA1, UBE2D1, UBE2G1, UBR5, UBXN11, UGCG, VDR, VEGFC, WASL, WDCP, WDFY1, WEE1, WNT9B, YIPF4, ZBTB18, ZBTB20, ZFP1, ZFP36, ZFP36L1, ZFX, ZNF148, ZNF175, ZNF384, ZNF45, ZNF460, ZNF627, ZNF800

Column: aging-10-101452-s002.xlsx-S3_pathway_miRNA_gene_interact-Unnamed_60
Caption: these, we designed a customized (final) qPCR panel with 375 miRNAs and spike in-controls (**Supplementary List S1**)
Genes (99): ABCA1, AFF4, AKIRIN1, ALG9, AP1G1, ARL6IP1, CAB39, CALM3, CCNK, CCNT1, CD2AP, CEP192, CHEK2, CTSB, CYP3A4, DDX17, DYNLL2, E2F7, ERC1, EYA4, FAABTP, FAM217B, FEM1B, FZD9, GNG12, GNPNAT1, GPAM, GPATCH11, GTF2IRD2, H3-3B, H3-5, HMGN1, HMGXB4, HOXA10, HRK, ITCH, JMY, LPCAT1, LRATD2, LRRC61, MANEA, MDH2, MRPS14, NDUFC2-KCTD14, NF1, NFE2L2, NLN, NOLC1, NPEPPS, NUDT21, NUS1, OSBPL10, PAX3, PAX7, PGM2L1, PHC2, PIGO, PISD, PLAGL2, PNKD, POGZ, PSAP, RAP1B, RBBP5, RPTOR, SFXN1, SLC46A3, SNX19, SOS1, SPATA13, SUCO, TGFBR3, TGOLN2, THBS1, TMEM91, TNPO1, TRUB2, TSPYL1, TSR1, TXNDC5, TXNIP, UBE2D1, UBXN1, UGCG, USP25, USP46, UTP14A, VDR, WASL, WNK1, ZC3H11A, ZFHX3, ZFP36L1, ZFP36L2, ZMYND11, ZNF106, ZNF460, ZNF618, ZNF800

Column: aging-10-101452-s002.xlsx-S3_pathway_miRNA_gene_interact-Unnamed_63
Caption: these, we designed a customized (final) qPCR panel with 375 miRNAs and spike in-controls (**Supplementary List S1**)
Genes (23): ABCB1, AKT1, ARPP19, BCL2, CAB39, CPNE3, CUX2, DCBLD2, FRZB, IKBKB, IL6R, MIF, MMP2, MMP9, MYC, OSR1, PKD1, RAB14, RAB5A, ROR2, SZRD1, TMED7, UBE2H
